Paper: PMC12723154
Gene lists read by software from the paper's tables and supplementary files (Rummagene). Names were converted to human gene symbols, whatever the organism studied; row order is not kept.

Column: main.nxml-Table_1-Cathode; main.nxml-Table_2-Cathode
Genes (5): C2, C3, C4A, C5, C6
